Paper: PMC7356389
Gene lists read by software from the paper's tables and supplementary files (Rummagene). Names were converted to human gene symbols, whatever the organism studied; row order is not kept.

Column: biomolecules-10-00884.nxml--Gene
Caption: modulated proteins, we identified 15 differentially secreted proteins in common between CM-R175H and CM-R273H (**Table 1**)  Fifteen common secreted proteins by both R273H or R175H mutant p53 isoforms expressed in AsPC-1 cells and identified by using high-resolution SWATH-MS technology (p < 0.05)IGFBP1PROCRTIMP1DCDEZRPSAPVIMCLSTN1TADA2BCFL1HIST1H4AHIST1H3AHIST2H3AH2AFVHIST2H2AA3
Genes (15): H4C1, VIM, TADA2B, H2AC18, TIMP1, H2AZ2, PSAP, H3C1, EZR, IGFBP1, CFL1, H3C15, CLSTN1, DCD, PROCR
